Paper: PMC11180856
Source: Rummagene, which extracts columns of genes from supplementary tables. Genes are given as human symbols even where the study used another organism, and not in the table's order.

Column: ALZ-20-3852-s002.docx-5-Unnamed_0
Genes (74): ALCAM ANPEP AXL AZU1 CASP3 CCL15 CCL16 CCL2 CCL24 CD163 CD93 CDH5 CHI3L1 CHIT1 CNTN1 COL1A1 CPA1 CPB1 CSTB CTSD CTSZ CXCL16 DLK1 EGFR EPHB4 F11R FABP4 FAS GDF15 GP6 GRN HSPG2 ICAM2 IGFBP1 IGFBP2 IGFBP7 IL17RA IL18BP IL2RA IL6R ITGB2 KLK6 LTBR MB MEPE MMP2 MMP3 MMP9 MPO PCSK9 PECAM1 PGLYRP1 PI3 PLAUR PON3 PRTN3 RARRES2 RETN SCGB3A2 SELE SELP SIRPA SPON1 SPP1 TFF3 TFPI TIMP4 TNFRSF10C TNFRSF11B TNFRSF14 TNFRSF1A TNFRSF1B TNFSF13B TREML2
